Paper: PMC11709091
Gene lists read by software from the paper's tables and supplementary files (Rummagene). Names were converted to human gene symbols, whatever the organism studied; row order is not kept.

Column: ACEL-24-e14356.nxml-TABLE_2-Detected_in_EVs_and_PROT
Genes (41): A2M ACTB ALDOA ANXA2 ANXA5 CFL1 CLTC EEF2 ENO1 FLNA GAPDH GSN HSP90AA1 HSP90AB1 HSPA5 HSPA8 ITGB1 LDHA LDHB LGALS3BP PFN1 PGK1 PKM PPIA PRDX1 PRDX2 RAN RAP1B RHOA SLC3A2 TCP1 TFRC TPI1 TSG101 UBA1 VCP YWHAB YWHAE YWHAG YWHAQ YWHAZ

Column: ACEL-24-e14356.nxml-TABLE_2-Only_in_EVs
Genes (30): ACLY ACTN4 AHCY ANXA1 ANXA11 ANXA6 ATP1A1 BSG CCT2 CCT3 CCT5 CD63 CD81 CD9 CDC42 CLIC1 EZR FLOT1 GDI2 GNAI2 GNAS GNB1 GNB2 KPNB1 MFGE8 MSN PDCD6IP RAB5C RAB7A RAC1

Column: ACEL-24-e14356-s001.xlsx-Sup_Table_3-DE_in_EVs_vs_Pros-Unnamed_2
Genes (172): A1BG A2M ABI3BP ACE ACTB ACTN1 ADAMTS13 AFM AGT AHSG AMBP ANGPTL6 ANPEP AOC3 APCS APOA2 APOA4 APOA5 APOB APOC2 APOC4 APOE APOH ATP5F1A ATRN BCHE BTD C1QA C1QB C1QC C1RL C1S C2 C3 C4A C4B_2 C5 C6 C7 C8A C8B C8G C9 CAT CD5L CDH13 CFB CFD CFH CFHR1 CFHR3 CFHR4 CFHR5 CFI CFP CHL1 CLEC3B CNDP1 COL6A1 COL6A3 COLEC10 COLEC11 CP CPB2 CPN1 CPN2 CRTAC1 DBH DPP4 ECM1 EFEMP1 F10 F12 F13A1 F13B F2 F8 F9 FBLN1 FCGBP FCN3 FETUB FLNA GAPDH GC GLIPR2 GP1BA GPLD1 GPX3 GSN HABP2 HBA2 HEG1 HGFAC HLA-A HP HPX HSPA8 HYOU1 ICAM1 IGF2 IGFALS IGFBP3 ITGAM ITGB1 ITIH1 ITIH2 ITIH3 ITIH4 KLKB1 LAMA2 LAMB1 LBP LCAT LDHA LGALS3BP LPA LRG1 LUM MMRN1 MST1 NID1 NME1 NOTCH2 OIT3 ORM1 ORM2 PCYOX1 PGLYRP2 PI16 PKM PLG PODXL PRDX1 PRDX2 PROC PROZ PTGDS QSOX1 RAN RBP4 RDX RELN S100A8 S100A9 SELENOP SERPINA10 SERPINA3 SERPINA6 SERPINA7 SERPINC1 SERPIND1 SERPINF1 SERPINF2 SERPING1 SHBG SOD1 SPARCL1 SSC5D TF TFRC THBS1 TLN1 TNC TNXB TTR TUBA1B TUBB4B VCAM1 VTN VWF YWHAB
